Paper: PMC6408846
Source: Rummagene, which extracts columns of genes from supplementary tables. Genes are given as human symbols even where the study used another organism, and not in the table's order.

Column: 12885_2019_5392_MOESM1_ESM.docx-0-Table_S1_Top_ten_genes_ranked_by_differences_in_gene_expression_between_Tertile_1_pure_and_Tertile_3_admixed_Luminal_A_cases_in_METABRIC
Caption: Luminal A cases stratified by subtype purity according to DRC. T3 cases compared to T**1**  Table S1. Top ten genes ranked by differences in gene expression between Tertile 1 (pure) and Tertile 3 (admixed) Luminal A cases in METABRIC. (DOCX 17 kb)
Genes (10): PTTG1 KRT14 CCNB1 BIRC5 MELK KRT5 UBE2C KIF2C CDC20 CEP55
